Paper: PMC10764009
Gene lists read by software from the paper's tables and supplementary files (Rummagene). Names were converted to human gene symbols, whatever the organism studied; row order is not kept.

Column: elife-86381-supp2.xlsx-Sheet1-Human_Gene
Caption: while genes whose depletion improved barrier function were rated as suppressors of barrier dysfunction (**Supplementary file 2**)  List of Drosophila genes and RNAi lines included in the screen.RNAi lines were ranked according to the natural logarithm of the ratio between the proportion of smurfs after candidate gene knockdown and Luciferase RNAi control. Cutoff scale shown in Figure 1C was used to determine the effect of each RNAi. Based on this fine-grained ranking of individual RNAi lines, an overall rating was assigned to each gene and compared to human eQTL data (see also Figure 1A). Temperature column refers to the temperature the subsets of RNAi lines were screened at
Genes (28): TMEM170A, TUFM, TGFB2, CDHR2, PSMA4, APOBR, RIN3, CYP2A6, THSD4, CHRNA3, NUPR1, SPNS1, NIPAL4, SH2B1, SFTPD, CHRNA5, DSP, INTS12, CFDP1, FAM13A, NLGN2, GSTCD, ARMC2, ADAM19, BCAR1, EEFSEC, RUVBL1, NFATC2IP

Column: elife-86381-supp1.xlsx-original-gene; elife-86381-supp1.xlsx-Suppl_Fig_1A-gene; elife-86381-supp1.xlsx-risk_vs_screen_result-gene
Caption: expression quantitative trait loci (eQTL), coding annotation, and distance-based metrics (see Materials and methods, **Supplementary file 1**)  List of candidate genes for genetic variants (human) associated with COPD (Hobbs et al., 2017).Genes highlighted in blue had a clear Drosophila ortholog and were included in the screen. Abbreviations used: SNP, single nucleotide polymorphism; CHR, chromosome; BP, base pair (GRCh37); eQTL, expression quantitative trait loci; risk allele, allele associated with increased COPD risk; Alt allele, alternative allele; OR stage1, odds ratio of risk allele in stage 1 of P.stage1, p-value in stage 1 of Hobbs et al.; P.meta, meta-analysis p-value in Hobbs et al.; Evidence.Sakornsakolpat, evidence (if available) from Sakornsakolpat et al., 2019 (GREx-genetically regulated expression, mQTL-methylation quantitative trait loci, Cod-coding association, Hi-C-chromatin interaction in human lung or IMR90 cell line, DHS-DNase hypersensitivity sites, GSet-genes identified by DEPICT, further details are available in the original publication); colocalization, probability shared causal variant between eQTL (GTEx) and COPD risk association (tissue: probability), only colocalization probability > 0.6 are listed
Genes (46): NFATC2IP, CHRNA3, BCAR1, HHIP, INTS12, EIF3CL, SPINK7, NUPR1, EEFSEC, SPNS1, AGER, ADGRG6, SGF29, PSMA4, NIPAL4, CYP2A6, TUFM, HLA-C, SH2B1, SULT1A1, GSTCD, RARB, THSD4, RUVBL1, NPIPB7, NPIPB6, CFDP1, DSP, FNDC9, TET2, CHRNA5, APOBR, IL27, FAM13A, NPNT, RIN3, SULT1A2, LAT, EIF3C, SPHKAP, MTCL1, ARMC2, SFTPD, TMEM170A, ADAM19, TGFB2

Column: elife-86381-supp1.xlsx-Fig1A-gene; elife-86381-fig1-data1.xlsx-Sheet1-Unnamed_3
Genes (30): THSD4, PSMA4, CFDP1, SH2B1, ARMC2, ADAM19, NIPAL4, TUFM, NUPR1, EEFSEC, GSTCD, CYP2A6, EIF3C, EIF3CL, CHRNA5, SULT1A1, SULT1A2, TGFB2, INTS12, DSP, NFATC2IP, SFTPD, RUVBL1, SPNS1, CHRNA3, FAM13A, RIN3, TMEM170A, APOBR, BCAR1
